Paper: PMC9502974
Gene lists read by software from the paper's tables and supplementary files (Rummagene). Names were converted to human gene symbols, whatever the organism studied; row order is not kept.

Column: ijms-23-10686.nxml--Rank
Caption: indicates the presence of the protein, and as a result, a positive immunochromatography test (**Table 1**)  Study results summary. Rank—the values of band intensity of immunochromatographic test based on a previous scale; ng/μL, DNA concentrations per fabric, and swab type. Replicates are from the same samples in three different experimentsG3.5G3G7G8G5G6G4G10G9
Genes (5): MSH5, C6orf47, CLIC1, BAG6, GPANK1
